Paper: PMC4745739
Source: Rummagene, which extracts columns of genes from supplementary tables. Genes are given as human symbols even where the study used another organism, and not in the table's order.

Column: oncotarget-06-29456.nxml--Gene
Caption: SiRNAs (three to five per gene) were designed (Table **4**)  Sequences of siRNAsERCC1ERCC2GFPLIG1MAD2L2MGC13170MUTYHPNKPPOLD1RAD54LRUVBL2
Genes (9): ERCC1, ERCC2, LIG1, MAD2L2, MUTYH, PNKP, POLD1, RAD54L, RUVBL2
